Paper: PMC8170837
Gene lists read by software from the paper's tables and supplementary files (Rummagene). Names were converted to human gene symbols, whatever the organism studied; row order is not kept.

Column: v1.xml-Table_1-Unnamed_7
Genes (28): AKT3, ARID1A, ATM, ATRX, CDKN1B, CREBBP, DCC, EGFR, ERCC3, FGFR1, FOXO1, IRS2, KMT2A, LRP1B, MEN1, MET, NF1, PBRM1, PLEKHG5, PTEN, RAF1, SETD2, SF3B1, TBX22, TRAF7, TRRAP, USP9X, VHL
